Paper: PMC4782368
Gene lists read by software from the paper's tables and supplementary files (Rummagene). Names were converted to human gene symbols, whatever the organism studied; row order is not kept.

Column: 12859_2016_943_MOESM5_ESM.xlsx-TopLDMRs_txt-UCSC_REFGENE_NAME
Genes (107): FYN, RAB20, CD226, TMEM181, CCR7, ALK, CD19, TUBB3, POU2F2, KIAA0513, SEMA4A, LINGO4, NUGGC, TNFSF10, MEF2D, TNIP1, POU6F1, ST8SIA5, WDR20, CEBPE, CDC42BPB, FGF17, DEXI, BTBD16, CD4, CAPN5, CD8A, PAX5, ZBTB38, STAC2, HECA, RRM2, MFHAS1, VPREB3, TBCD, CD28, SAMD8, ANKRD11, KLHDC4, CCR1, BLK, QRSL1, CYP4F12, EXOSC7, VWA5B1, LTC4S, G0S2, RNF11, UTRN, DTX1, AGBL3, IQSEC1, C6orf62, MICAL2, LIAT1, CD40LG, CD300A, ARID5A, BAG3, PIK3CG, PDE4D, R3HCC1L, ZNF589, TNFRSF13C, MINPP1, CHD7, ETV6, IL18RAP, SLC38A12, SLC16A1, DUS2, KANSL1L, POLR2E, WWOX, FAR1, AKAP6, DPEP2, UAP1, TMEM63A, RCOR1, NUDT19, GIMAP8, S100P, AXIN2, RSPH9, SCLT1, FLOT1, TRRAP, RPS6KB2, SLC13A4, IGF1R, HEG1, DCP1A, RHOH, CMC1, TNFRSF1A, EXTL3, DEDD2, ADGRG5, HES1, HSD17B8, RUNX3, PDCD1, FOXK1, TMEM87A, PCMTD1, SORL1

Column: 12859_2016_943_MOESM3_ESM.xlsx-candidateLDMRs_txt-UCSC_REFGENE_NAME
Genes (573): KLF16, MRPS22, CEBPE, SUSD1, ZFYVE28, DEXI, KLHDC4, SSH3, IL2RG, FNTB, POM121, RPS6KA2, TMEM184B, BIK, TRIB1, CCR1, KSR1, MAP3K8, LRRK1, AKAP10, HLA-DOB, BAHD1, KCMF1, TNFRSF1A, MND1, IFFO2, ITPRIP, MEFV, DYRK4, APOBEC3A, CXXC5, NUGGC, PTPRCAP, PLEKHF1, PIP4K2A, PACC1, S100A14, BAZ1B, RCOR1, SUSD6, ANKFY1, TM7SF3, TUBB3, CD248, ISG20, SHC2, MICAL2, RHOQ, DENND2D, NUDT19, BIN2, ZFPM1, ARHGEF17, RAI1, CUL3, CDC42EP2, CD300A, DENND3, NDUFC2, PLAA, ZNF839, COL23A1, NGFR, CAPN2, TNNI1, VPS45, TRARG1, VPS37B, SEMA4A, CYP4F12, KANSL1L, ZCCHC14, KDM2B, SLX4, WWOX, EHD1, TMEM185B, SLC2A2, WDFY1, GATAD2B, DLL4, DECR1, TNFRSF4, MYO16, JARID2, HCFC1, CHRNB2, SMIM3, MNDA, CUBN, HIVEP2, TBCD, CD9, UTRN, ENPP3, CPLX1, ZFP36L1, CNIH3, ANAPC10, CAVIN2, NIFK, GAL3ST4, UBE2G1, PLOD3, AP3S1, POLR2E, SPIDR, DDAH2, HLA-B, VIPR2, INPP5A, USP3, SACK1F, C6orf62, PIK3CG, SAYSD1, PCMTD1, SPIB, CNPY3, LCN2, AGBL3, SLC16A5, MOB3A, SLC37A1, FCGBP, FGR, SORL1, HOXD9, GGT1, TNS3, UBE4A, TNRC18, NANOG, KLHL25, KCNN4, FOXP1, MAP3K5, LRRC74A, PARP4, CHST11, SLC13A4, ARG1, TMEM132C, CRTAM, SPTB, S1PR4, FNDC11, BTBD16, MEPCE, CHD7, RASA3, TNFSF10, SERPINH1, EML2, OXNAD1, AKAP6, RYBP, CHST12, FAM241B, NINJ1, SLC16A1, HLA-DQA2, MAST3, SOAT2, TFAP2E, NHERF1, NUP153, FURIN, ITPKB, CD19, VAMP2, TNIP1, DOK2, IL1R2, CDR2, CD300C, SLC27A1, HEG1, PSTPIP2, PRPSAP1, TBC1D22A, FAR1, FXYD4, HMGN4, SLC22A15, ASPRV1, KNCN, PDE4D, SBF1, WDR64, ELK3, CLIC4, SMPD3, ZBTB18, TMEM87A, SH2D1B, TNFRSF13B, NADSYN1, LRIG1, CEACAM6, CD300E, CHRNB1, CD8A, CACNA2D3, ZBTB7B, MNMIP1, G0S2, IL1A, SPACA9, RAB20, HSD11B1, PCSK5, SCLT1, CREB3L2, NLRC5, MMP9, COX10, KLF7, KIF26B, PTPN6, MRC2, MFHAS1, NUP43, CYGB, ARID5A, GALNS, TNNC1, NMUR1, PDXK, LRP5, CHRNA6, N4BP3, LIAT1, TMC8, P4HB, BLK, PRKX, KIF5C, S100A12, CCDC170, BCAR3, SH3PXD2A, ADARB2, MEF2D, FARS2, RNF11, RNF166, HS3ST3B1, TTC38, KIAA1549L, RMND5A, ZBTB32, UAP1, CD84, EXTL3, UGCG, RRM2, WDR20, HELZ2, BHLHE40, KIAA0513, CCR7, LRMDA, DISP2, JAG1, CNR2, HTRA1, SPATA21, ZNF536, C19orf38, PAX5, TGIF2, MGAT3, RBM20, MGAT5, BTBD17, RHOF, IKZF1, PPP3CC, FGF17, VPREB3, PTS, NDUFB10, CCL18, EDEM1, R3HCC1L, SPEF2, USP28, CRABP2, KLRB1, RGS7BP, CAMP, ANKRD11, MAML2, ZNF783, ANTKMT, CTDSP2, ST14, ADORA2A, PLXNA3, HECA, HDAC4, LACTB2, EMC1, S100P, FNBP1, SERINC5, OSM, CCDC57, CAPN15, CGNL1, ADAP1, RFX7, SND1, NKG7, DCP2, SELPLG, CAPN1, LAYN, DEDD2, FLOT1, RPS6KB2, SYNJ2, SBK1, ZMIZ1, RGS17, GSAP, LINGO4, FLOT2, TRRAP, LAPTM5, HLA-A, DCP1A, RNASET2, BRD1, HSPA14, CCNH, AHRR, ADCY7, DUS2, DNAH10, MORN1, YPEL2, SLC6A3, SCN4A, ELOC, TMEM39B, VWA5B1, ITGA9, HES1, LOC728743, TBC1D10C, SFXN1, RCAN2, STAC2, BAG3, CD28, ZNF275, GOLGA3, UBB, CCDC88C, BCL2, EXOC2, CCDC78, SH3PXD2B, AXIN2, RGL1, TRIM2, TSPAN1, COL1A1, PRDM11, LMX1A, COL16A1, PRKCH, ZC3H12D, CLIC1, BMI1, FCSK, CD40LG, HSD17B8, MCEMP1, FYN, NOP14, NDNF, DTX1, MSI2, HLA-DMB, SLC27A3, ALK, TRABD2A, CELSR1, TRIM27, QRSL1, FGFBP2, CD4, HOXA7, PCNT, SCN11A, CMC1, AMBRA1, USP7, METTL24, DEFA4, LRRC8C, RNGTT, RIPOR2, CHMP7, FANCE, SLC16A11, FAM53B, IDO2, NAV1, PIM2, PAGE2B, LDLRAP1, ETV6, HCAR1, KLF13, PLEKHG3, MAP3K7CL, ITGB7, CCL25, STAT4, CD226, LANCL2, CDC42BPB, PRDM2, SECTM1, IQSEC1, RHOH, MINPP1, RSPH9, SLC12A8, ZCCHC24, KLF5, STAB2, TNFRSF13C, NECAB2, CPSF3, MGST2, WDTC1, POU2F2, CYC1, MEIS1, FADS3, CHD1L, IL18RAP, SKI, IGF1R, ZNF609, ATP10A, UBE2O, ZNF766, TNFAIP6, CD38, ZFR2, PDS5B, ZBTB38, TTC24, PYM1, SAMD8, ACAD8, STK25, CCNG2, LTC4S, KLF12, KICS2, GPR25, SAFB, ZNRF2, PIK3AP1, NLRC3, STK24, RNF44, ZNF827, ARHGAP31, LYL1, ALDOA, SLFN13, BCL9L, STK39, TMEM181, MMP23B, TLR5, YTHDC2, PIP5K1C, FRMD4A, SLC38A12, EXOSC7, NFAM1, ANKRD23, TRPS1, FBXL4, DRG1, ZMYND10, DGKZ, CD300LB, POU6F1, TRHR, ABHD4, STIM1, RNASE10, TAP1, MAP4K2, EGLN1, MAML1, TMEM63A, PSD3, DPEP2, SLC6A13, RSPH3, SIGLEC9, GTF2E2, CBFA2T3, AJM1, GCHFR, TNS1, SSUH2, MNAT1, C1orf105, DOT1L, SORCS2, PDE11A, ST8SIA5, DACT2, GIMAP8, CCDC82, SLAMF7, HAPLN3, TMEM45B, GRAMD4, RNF2, HELZ, KCNA3, FCGR1A, DHODH, RCAN3, RNMT, IL23R, CAPN5, ATMIN, CTSZ, FBXL17, ASAP1, FGD2, XPO1, PDCD1, TPST2, VMP1, NUDT3, CRACR2B, ARSG, CDK19, LAGE3, ZNF589, PLXNA2, ADGRG5, OLIG2, GALNT12, BAHCC1, SH3RF1, TET2, PLXNB2, HECW1, MVB12B, ZBTB12, LIMD1, FOXK1, MYH10, GRK5, HOXA6, RUNX3, TBC1D16
